Source: Rummagene, which extracts columns of genes from supplementary tables. Genes are given as human symbols even where the study used another organism, and not in the table's order.

Genes (16): CCNB2 CCND3 CDC20 COQ8A ID1 IRF2 KIF23 KPNA2 NUMB PDGFRB PLK1 RRM2B SGCB SMAD4 TOP2A WNT5A
Column: 12860_2020_Article_284.nxml--Gene
Caption: Total RNA was extracted with Trizol reagent (Invitrogen; cat#10**2**)  List of primer sets for PCR analysisActinPax7MyoDSMAD4NUMBADCK3RRM2BSGCBCCND3IRF2WNT5APDGFRBCCNB2CDC20KIF23KPNA2PLK1TOP2AID1sno RNA: GGGATGTAAAAAAATACTTGCTATCmiR-146b: UGAGAACUGAAUUCCAUAGGCG

Paper: PMC7260857
